Paper: PMC8185924
Source: Rummagene, which extracts columns of genes from supplementary tables. Genes are given as human symbols even where the study used another organism, and not in the table's order.

Column: 12967_2021_2909_MOESM2_ESM.xlsx-Table_S3-Table_S3_Differentially_expressed_genes_with_expression_Type_of_Colonic_CD_genes; 12967_2021_2909_MOESM2_ESM.xlsx-Table_S3-Unnamed_1
Caption: by studying the pubertal stage of patients newly diagnosed with CD. RNA-Seq data of **2**  Additional file 2. Additional Tables S1–S13
Genes (240): NDUFA11, NDUFA9, CCNL1, COPA, NLRP6, TUFM, AHCYL2, TMEM101, SLC25A39, EHD4, CLIC5, NDUFB10, FAM162A, PXDC1, SKIL, TIMM50, PICALM, BAZ2B, EML3, LPIN2, MCAT, UBL5, LAMTOR4, UQCRH, COX5B, LYSMD2, AARS2, TSR2, DCTPP1, ITM2B, IFFO2, ARID1B, MRPL27, RASD2, NDUFB7, KLF7, COA3, FOXD2, COX6A1, CBLB, DEPDC1B, GLB1L2, ADGRG7, RHBDD1, SHD, PNISR, SLC44A4, PLAC8, FOSL2, HOOK3, UQCC3, CTSO, ALG6, DPP10, CLK1, HDHD5, TIMM13, HIGD2A, TAF9B, CPQ, NDUFS3, CCDC186, BACH1, MAZ, TNFSF15, EMC10, KCTD11, TTPA, ERAP1, HAVCR1, SPMIP4, LRRC8A, BCAT2, TMPO, CCNI, ARFGAP3, XKR9, PLA2G4C, STARD4, ATP5MG, APEH, NDUFB9, CTSV, TRABD2A, RBM10, ACY3, SFXN3, KIF2A, ARID4B, XRN1, KCNK6, OTC, NKTR, CLIP1, SLC6A6, MDM4, MAB21L3, SMURF1, CEACAM6, GSS, LGI4, ZHX2, SP100, RAB5A, TTLL12, NUB1, SLCO2A1, VMP1, UQCRC1, PPP2R2A, IMPA2, MYD88, SAC3D1, TCIM, STARD10, CTDSPL, CXCL16, CD68, FAM171A1, DEFA5, STIM2, TMEM129, COX8A, NDUFS2, LRRN2, NDUFS7, PKDCC, LPGAT1, MED13L, NDRG2, FGD6, ATP5MC1, PLEKHS1, KIF22, RPL37A, VLDLR, ANP32E, NDUFS8, ZDHHC12, PHB1, CERKL, PRDX6, FHIP2A, STK3, YPEL2, MDH2, MARCHF2, SMARCE1, UQCRHL, NDUFV1, SERPINA1, CNOT12, TNFRSF10B, N4BP2L1, TMEM234, PHF20L1, TMEM243, GMNN, CDCA7, REPIN1, ARAP2, NCBP2AS2, PTGDR, CLCF1, APOBEC3B, ADCK2, TMEM250, KAT6A, PDSS1, DHX36, PNKD, ARL5B, PRRC2C, CKB, TMC5, MRPL4, LFNG, BIRC3, CDK17, ATP11A, SAMD8, OSBPL8, APH1A, AGPAT4, HPDL, JMJD1C, GJB2, VNN1, IL18, SLC25A10, COBLL1, HS6ST1, ARSA, PCMTD1, RNF19A, MAN1A2, MRPS18A, TRPM4, CCL20, FOXN2, TMPRSS2, KCTD1, ETHE1, SERPINA6, UQCR10, SMYD2, ALDH1B1, APIP, UQCRFS1, SMAGP, FNDC3A, FAM111A, ERI3, ZNF189, NFE2L3, MRPS12, MICOS10, PRDX5, TUT7, GCNT1, CDCP1, AFAP1L2, SMPD1, FNBP4, KIF26A, HNRNPAB, RESF1, NDUFB2, CYC1, PGLS, NELFB, ATP5F1B, HLTF, ZBED6, TRIM38, PLEKHA2, CEACAM1, REG3A, RABGAP1L, C6orf141

Column: 12967_2021_2909_MOESM2_ESM.xlsx-Table_S4-Table_S4_Differentially_expressed_genes_with_expression_Type_of_Terminal-ileal_CD_genes
Caption: by studying the pubertal stage of patients newly diagnosed with CD. RNA-Seq data of **2**  Additional file 2. Additional Tables S1–S13
Genes (306): REEP6, LEMD2, LARS2, RCE1, IQGAP1, ACBD4, NTS, CERS2, RND3, LCORL, MIGA1, SI, MXI1, CYP3A7, SLC1A4, TMEM116, UQCR11, C12orf75, AADAC, SATB2, ASAP2, ZZEF1, SMIM24, TBX3, MACC1, PLA2R1, CHMP4B, FOLH1, ABCG5, APOC3, TMEM25, NHS, MME, DNASE1, APOB, TYW5, SMPD3, TRIM7, CDYL2, NOTCH1, SENP2, ARSJ, RAI2, DGAT1, LDHB, CDH24, GLIPR2, GDAP2, CYP2C19, MEP1A, SLC1A1, AMY2B, EIF4A2, CEP350, GTF2H1, GPA33, PLIN2, SLC28A1, DHDH, LRRC28, CRAT, PLEKHA1, NUPR1, EML2, PLD1, FOXA2, AP3S1, FAM3C, TMEM59, PCYT2, ACVR2A, ENPEP, SKP1, ARL4A, DHRS7, GKAP1, LRP11, ABCC2, SUSD2, ADCY9, TREH, SLC3A1, SLC30A4, NR1I2, GSDME, COLGALT1, IREB2, FUOM, PHF10, MEP1B, GOLGA4, SUMO1, NGEF, FFAR4, SOWAHB, ACOX2, APOA4, TMEM252, FLVCR1, UBXN2A, ASPA, IYD, PLB1, ACE2, NEDD4, CHRAC1, GOSR2, FMO1, TMEM229B, CCDC89, CYP2C9, SNX30, ABCG8, BEND7, CMTR2, MAOB, CYP4V2, FNTA, SLC2A5, SH3KBP1, DOP1A, RRAS2, OIT3, MS4A8, SENP6, ESPL1, HNF4G, HAPLN4, IFT20, SLC15A1, PRAP1, HOXA7, PAFAH1B1, SVIP, PARM1, ATL2, C3orf85, LRAT, FLVCR2, TGFA, RARS2, B3GALT5, TMEM229A, CUBN, SLC5A4, C11orf24, TENT4B, SAR1B, ZDHHC6, ACAD11, MRO, AGMO, RB1CC1, OSR2, POR, BST1, SSUH2, TMEM256, SLC29A2, ZDHHC21, GPC1, RAB17, CEACAM7, GDA, SFRP5, HAPSTR1, CDHR5, CRYL1, SAMD1, RNF186, PYGL, ARHGAP5, CCND2, KLF4, TMEM216, MSRA, MAF, SCIN, FIBP, KIAA1958, A1CF, LCT, IGSF23, PDZK1, PRKAB2, B4GALNT2, MTHFS, LRFN4, ALDOA, TMEM41A, FABP2, ETV2, TCN2, PIK3C2G, AIG1, GDPD1, MAP3K20, SLC23A1, BDH2, CCDC28A, MIA2, AZIN1, ASB6, TMEM120A, IGSF9, UBE2Q2, CIDEC, CBR1, GPT2, RNF141, ADORA2B, MLXIP, TSPAN12, APP, CNTN3, LGALS9, ABL1, APOA1, PCYT1A, COBL, EIF4EBP3, MIER3, TMEM64, NELL2, CPO, CIB2, C1orf115, ID1, SSBP4, SLC22A4, ATP6V0A1, SLC2A2, SEC22C, CDHR2, CHRNA7, SLC25A23, ZNF488, DPEP1, HEBP1, MYOM3, ANO10, VAMP8, USH1C, CHP1, B4GALNT3, SH3BGRL3, LIPE, CIDEB, DSC2, ANPEP, WIPI1, LIN7A, NMRK1, TM4SF4, ALDH4A1, GLS, AQP1, NAAA, EXOC6B, PLOD2, ANKIB1, SLC26A3, PPP4R3B, ANKRD40CL, SLC7A9, TLCD4, DAB1, FXR1, ESYT1, SLC25A51, ZG16, OTOP2, NR3C2, CA13, PHYHIPL, GRAMD1C, RSU1, SULT2A1, FTL, GPR15LG, PCSK5, ZCCHC9, SEC23A, PRLR, DBP, OVOL1, AKR1A1, SAT2, DDHD2, FOXJ3, NRG1, MGAT3, KCTD17, CYB5A, ACSS1, CAB39, KCNH6, EMP2, MARCHF3, PALS2, CREB3L3, PEPD, NT5DC3, NFATC3, TGFBR1, B3GALT2

Column: 12967_2021_2909_MOESM2_ESM.xlsx-Table_S4-Unnamed_1
Caption: by studying the pubertal stage of patients newly diagnosed with CD. RNA-Seq data of **2**  Additional file 2. Additional Tables S1–S13
Genes (307): ABL1, SCO2, MAOB, PLD1, CEP350, PCYT1A, PEPD, GLS, PDZK1, SVIP, SLC25A23, DGAT1, SLC28A1, CHN2, ADCY9, GSDME, SAR1B, ASB6, FOXA2, MTHFS, TM4SF4, ASAP2, AADAC, RSU1, CCND2, TGFBR1, REEP6, AQP1, ETV2, GPA33, CBR1, TMEM229B, UGT1A5, CYP3A7, CCDC28A, ZG16, CDHR2, AKR1A1, EML2, APOA1, TMEM216, PARM1, ACE2, SMPD3, ESYT1, TMEM25, APOA4, TMEM229A, EXOC6B, SAMD1, C1orf115, ZZEF1, ANKIB1, MAP3K20, MACC1, PAFAH1B1, SH3BGRL3, ACVR2A, USH1C, CYP2C9, CHP1, RAI2, GDAP2, B4GALNT2, AP3S1, ZNF488, PHYHIPL, EMP2, SLC7A9, ADORA2B, CEACAM7, ANO10, SLC15A1, CDYL2, OTOP2, CREB3L3, FTL, DOP1A, ACBD4, PCYT2, PLB1, CHRAC1, CUBN, TYW5, ACOX2, TMEM256, SSBP4, UBXN2A, NUPR1, ENPEP, SUMO1, SOWAHB, GPT2, RARS2, MGAT3, SUSD2, IREB2, PLIN2, SENP6, NR1I2, CYB5A, FABP2, DDHD2, SFRP5, LIN7A, FAM3C, HEBP1, SLC3A1, ANKRD40CL, ARSJ, TREH, TMEM64, ATP6V0A1, RNF141, ABCG5, TMEM59, DPEP1, FMO1, CDHR5, ASPA, BEND7, GRAMD1C, ARHGAP5, TMEM41A, IQGAP1, APOC3, SATB2, SULT2A1, B3GALT2, NAAA, DBP, COBL, SMIM24, CHRNA7, ACSS1, GKAP1, PHF10, SLC25A51, MIA2, BDH2, PRLR, EIF4EBP3, BST1, LARS2, ID1, AMY2B, SLC23A1, NRG1, PYGL, MME, NHS, MARCHF3, MYOM3, IGSF9, C11orf24, TSPAN12, RCE1, B3GALT5, GTF2H1, MAF, IFT20, ARL4A, CIB2, MS4A8, SLC2A5, UQCR11, OVOL1, ANPEP, AZIN1, ABCC2, LIPE, FXR1, TBX3, NOTCH1, TGFA, SAT2, LRP11, TMEM116, SENP2, MEP1A, UBE2Q2, GOLGA4, CNTN3, SI, ABCG8, NR3C2, SCIN, NGEF, FLVCR1, KCNH6, HAPSTR1, FUOM, GPR15LG, OSR2, ZCCHC9, ZDHHC6, SLC30A4, TMEM252, CYP2C19, FFAR4, CRAT, SLC26A3, COLGALT1, PLA2R1, SLC5A4, NEDD4, LCT, ALDH4A1, POR, NT5DC3, MSRA, MIGA1, MRO, KIAA1958, SH3KBP1, SEC23A, DAB1, CMTR2, SSUH2, GDA, HNF4G, AIG1, RND3, KLF4, CDH24, FIBP, PRKAB2, TRIM7, TLCD4, GLIPR2, LGALS9, GOSR2, FOLH1, WIPI1, OIT3, TENT4B, ACAD11, ESPL1, PRAP1, APOB, PIK3C2G, SNX30, LEMD2, IGSF23, NTS, FOXJ3, GPC1, B4GALNT3, LRRC28, CAB39, C12orf75, NELL2, HOXA7, APP, VAMP8, ATL2, CHMP4B, NFATC3, FLVCR2, MLXIP, SEC22C, DSC2, MXI1, MIER3, HAPLN4, PPP4R3B, SKP1, MEP1B, CA13, DHDH, RNF186, PCSK5, LCORL, DHRS7, SLC1A1, CCDC89, TCN2, CRYL1, FNTA, LRAT, SLC2A2, DNASE1, TMEM120A, PLEKHA1, SLC1A4, CIDEB, SLC22A4, SLC29A2, EIF4A2, GDPD1, LDHB, NMRK1, ALDOA, CERS2, AGMO, RRAS2, CPO, RAB17, IYD, LRFN4, CYP4V2, KCTD17, ZDHHC21, PLOD2, CIDEC, RB1CC1, A1CF

Column: 12967_2021_2909_MOESM2_ESM.xlsx-Table_S8-Table_S8_Performance_statistic_from_machine_learning_methods_for_33_genes_in_paediatric_cohort; 12967_2021_2909_MOESM2_ESM.xlsx-Table_S13-Unnamed_1; 12967_2021_2909_MOESM2_ESM.xlsx-Table_S13-Unnamed_2
Caption: by studying the pubertal stage of patients newly diagnosed with CD. RNA-Seq data of **2**  Additional file 2. Additional Tables S1–S13
Genes (33): ID1, PPP4R3B, PCYT1A, B3GALT5, OIT3, UQCC3, ATL2, CHMP4B, TSPAN12, PLA2G4C, ERAP1, ASPA, CDH24, WIPI1, CYP4V2, NFATC3, CBR1, ANKIB1, TLCD4, ANP32E, LRP11, ARHGAP5, A1CF, SLC25A23, PLD1, RARS2, TYW5, BDH2, NOTCH1, FOXJ3, RCE1, CRYL1, UBE2Q2

Column: 12967_2021_2909_MOESM2_ESM.xlsx-Table_S11-Table_S11_Expression_atlas_results_of_CCGs
Caption: by studying the pubertal stage of patients newly diagnosed with CD. RNA-Seq data of **2**  Additional file 2. Additional Tables S1–S13
Genes (136): PRDX5, GJB2, SLC25A10, CXCL16, ATP5MC1, ARL5B, ADGRG7, SLCO2A1, LFNG, BCAT2, LRRN2, XKR9, NDUFB10, MAN1A2, SERPINA6, DEFA5, NDUFS7, CTSO, VNN1, REG3A, SHD, ACY3, COX5B, AGPAT4, CTSV, NFE2L3, TRPM4, PLAC8, COA3, TTPA, PRDX6, FNDC3A, FHIP2A, MRPS12, SPMIP4, PTGDR, STK3, ETHE1, GCNT1, MDH2, CCL20, PKDCC, LYSMD2, ZDHHC12, TCIM, TNFSF15, RASD2, C6orf141, ATP5F1B, SAC3D1, CEACAM1, UQCC3, KLF7, SKIL, CCDC186, SLC44A4, KCNK6, CKB, HOOK3, SP100, OSBPL8, EHD4, GLB1L2, TRIM38, CLCF1, AHCYL2, FNBP4, FOXD2, RHBDD1, SAMD8, MRPL27, TUFM, MAB21L3, VLDLR, PNKD, KIF22, NDUFB2, UQCR10, NDUFS3, TMC5, COX8A, TIMM13, PXDC1, ARSA, KIF26A, DPP10, STARD10, TMEM243, CTDSPL, NLRP6, RESF1, NDUFB7, APOBEC3B, TMPRSS2, APIP, TNFRSF10B, OTC, PLEKHA2, CEACAM6, TTLL12, FAM162A, LAMTOR4, FGD6, PHB1, SMAGP, LPGAT1, ATP11A, COX6A1, IMPA2, ARID1B, NDUFV1, STARD4, SERPINA1, PLA2G4C, IFFO2, SLC6A6, ARFGAP3, NDUFB9, GSS, ZHX2, UQCRFS1, TRABD2A, IL18, GMNN, PLEKHS1, NDUFA9, KIF2A, VMP1, BIRC3, CYC1, UQCRC1, NDUFS8, DCTPP1, HLTF, HAVCR1, SFXN3

Column: 12967_2021_2909_MOESM2_ESM.xlsx-Table_S12-Table_S12_Expression_atlas_results_of_ICGs
Caption: by studying the pubertal stage of patients newly diagnosed with CD. RNA-Seq data of **2**  Additional file 2. Additional Tables S1–S13
Genes (216): CYP2C9, ZG16, OTOP2, LRRC28, LCORL, NRG1, USH1C, ABCG8, APOB, BEND7, CUBN, SI, AGMO, FOLH1, FOXA2, C3orf85, NTS, MIGA1, TMEM252, LRFN4, SNX30, B4GALNT3, SLC26A3, GPA33, SLC1A1, TMEM120A, DHRS7, ACSS1, ADORA2B, KCNH6, SLC30A4, PLEKHA1, B3GALT5, FMO1, MEP1A, CYP4V2, TCN2, MRO, CDYL2, RNF186, OIT3, LIPE, CIDEC, FLVCR2, DBP, MXI1, SLC22A4, ALDOA, TRIM7, DSC2, ZNF488, GRAMD1C, SCIN, A1CF, PRLR, PEPD, CYB5A, GDA, MSRA, RRAS2, ANO10, TREH, NGEF, RSU1, EXOC6B, PRAP1, FLVCR1, NEDD4, ACOX2, FABP2, FAM3C, GPR15LG, CYP2C19, RAB17, AADAC, ENPEP, CBR1, MYOM3, CHRNA7, SATB2, SLC28A1, LCT, SAR1B, TMEM64, GPT2, B4GALNT2, SLC5A4, CA13, CRAT, DGAT1, NAAA, COBL, PLOD2, MAF, SMPD3, SAT2, CRYL1, HEBP1, ALDH4A1, TMEM256, CIB2, PRKAB2, MIER3, TLCD4, SLC23A1, SLC2A5, SFRP5, MACC1, PDZK1, PYGL, EMP2, SULT2A1, HOXA7, CEACAM7, ANPEP, MAP3K20, ID1, ANKRD40CL, C1orf115, PLA2R1, IGSF9, ASPA, SEC22C, OSR2, COLGALT1, PCSK5, SSUH2, FFAR4, SLC2A2, IGSF23, REEP6, GPC1, CDHR5, GLIPR2, TGFA, KIAA1958, LIN7A, APOA4, PALS2, MAOB, ADCY9, APOC3, B3GALT2, NUPR1, VAMP8, DNASE1, GSDME, CNTN3, ABCC2, MS4A8, NR1I2, TMEM25, SLC3A1, LGALS9, DDHD2, DHDH, UBE2Q2, FUOM, SMIM24, MIA2, PLB1, SLC1A4, NR3C2, CDHR2, TBX3, PARM1, EML2, PLD1, CHMP4B, SLC7A9, UQCR11, TM4SF4, PLIN2, ESPL1, PIK3C2G, CYP3A7, SUSD2, TMEM116, ARSJ, IYD, RAI2, NELL2, ARHGAP5, CPO, KCTD17, LRAT, WIPI1, ACBD4, DPEP1, HNF4G, DAB1, ZZEF1, MEP1B, TENT4B, TGFBR1, TMEM41A, BDH2, SLC25A23, PHYHIPL, ACE2, FXR1, GDPD1, AIG1, MGAT3, APOA1, SLC25A51, ABCG5, SLC15A1, TSPAN12, ACVR2A, AQP1, GLS, SH3BGRL3, TMEM229A, CREB3L3, MME

Column: 12967_2021_Article_2909.nxml--Gene_symbol
Caption: and complexes I, III, and IV for NAFLD (Additional file 1: Fig. S8, Table **3**)  CD colon specific genes relates to mitochondria dysfunction (n = 20)CCD vs. NMCCOX5BCOX6A1COX8ACYC1NDUFA11NDUFA9NDUFB10NDUFB2NDUFB7NDUFB9NDUFS2NDUFS3NDUFS7NDUFS8NDUFV1UQCRC1UQCRHUQCRHLUQCR10UQCRFS1
Genes (20): NDUFS3, COX8A, NDUFS8, UQCRC1, NDUFB7, NDUFB10, UQCR10, NDUFA11, NDUFB2, COX5B, UQCRFS1, UQCRH, NDUFA9, NDUFB9, COX6A1, CYC1, NDUFS7, NDUFV1, NDUFS2, UQCRHL
